Gene lists read by software from the paper's tables and supplementary files (Rummagene). Names were converted to human gene symbols, whatever the organism studied; row order is not kept.

Genes (616): ABCC1, ACE, ACSM2A, ACTN4, ACTR3, ADAM11, ADAM12, ADAMTS1, ADAMTS3, ADH6, ADSL, AGPAT1, AHCY, AIM2, AKAP12, AKAP6, ALDH3B2, ALDH8A1, ALDH9A1, AMPD3, ANKRD11, ANXA1, AP1G1, AP1S2, AP3B2, APBA3, APPBP2, ARF1, ARNT, ARNT2, ARPC1B, ARPC3, ASMTL, ATF7, ATOX1, ATP5ME, ATP6V0A1, ATP6V0B, ATP7A, ATRX, AVPR1A, BAK1, BAP1, BAX, BCL2L2, BCL3, BCL6, BDH2, BEX3, BNIP3L, BTG3, C1D, C1QTNF6, C3AR1, CAB39, CACNA1A, CACNA1I, CALU, CASD1, CASP1, CASP3, CASP4, CASP5, CASP6, CASP8, CASP9, CCL13, CCL19, CCL28, CCN2, CCNA2, CCNC, CCND1, CCNH, CCNL2, CCR2, CD36, CD53, CD69, CD80, CD84, CD86, CD8A, CDC25A, CDC37L1, CDCA7, CDK14, CEBPB, CEPT1, CHGB, CHI3L2, CHL1, CHMP2A, CHMP2B, CHMP3, CHMP4A, CHMP4B, CHMP4C, CHMP6, CHMP7, CHRNA7, CHRNE, CIB2, CKS2, CLASP2, CNKSR1, CNKSR2, CNN1, COG6, COL17A1, COL3A1, COPB2, COPS7A, CPSF2, CRABP2, CREBBP, CREBL2, CRHBP, CRYAB, CSDE1, CSF2RB, CSNK1A1, CTCF, CTDSPL, CTNND1, CXADR, CXCL13, CXCL2, CXCR4, CYB5A, CYBB, CYBRD1, CYCS, CYP19A1, CYP39A1, CYP51A1, DAB2, DAXX, DBT, DCT, DCTD, DDX11, DDX18, DHRS3, DHRS7, DIPK1A, DIS3, DLG1, DLGAP5, DLX4, DNAJA1, DNAJB6, DNALI1, DOCK2, DOCK4, DSC2, DSC3, DSCAM, DUSP5, DUSP8, EBI3, EFNB1, EFNB3, EGFR, EGR1, EGR2, EIF3L, EIF4A1, EIF4E, ELANE, ELF4, ELL2, EML4, ENDOU, ENPP5, ENTPD1, EPHA1, EPS8L1, ERBB2, ERCC5, ERICH1, ERMP1, ESD, ETS1, EVI2A, FADS1, FBLN1, FBLN2, FEM1B, FGF13, FGF2, FGFR4, FLOT1, FMO4, FN1, FOLH1, FOXP3, FRZB, FUT4, GABBR1, GADD45A, GALC, GALNT2, GBP1, GCLC, GDF11, GGA3, GIMAP4, GLRX, GM2A, GNPNAT1, GOLGA4, GOLPH3, GPD2, GPX4, GSDMA, GSDMB, GSDMC, GSDMD, GSDME, GSTA2, GTF2H2C, GTF3C4, GYPB, GZMB, HAVCR2, HBEGF, HCLS1, HCRT, HELZ, HEXB, HGF, HIBADH, HIBCH, HK1, HLA-DQA1, HLA-DQB1, HLA-DRB1, HLA-DRB3, HLA-DRB4, HLA-DRB5, HLX, HMGB1, HNMT, HNRNPA2B1, HNRNPC, HNRNPD, HOOK1, HOXD9, HPCA, HPRT1, HRAS, HSD17B10, HSF2, HSPB8, ID1, IFNGR1, IFNGR2, IGF1, IGFBP1, IGFBP3, IL10RB, IL11RA, IL12B, IL12RB1, IL16, IL17D, IL18, IL18BP, IL18R1, IL1A, IL1B, IL1R1, IL23A, IL23R, IL27, IL27RA, IL33, IL33R, IL4, IL4R, IL6, INPP1, INPP5A, INSL4, IQGAP1, IRF1, IRF2, IRF4, IRS2, ITGAL, ITGB1, ITGB5, ITGB8, ITIH2, ITPKB, JAK3, KAT6B, KCNA4, KCNK1, KIF14, KIFC1, KLHL6, KLHL7, KRT13, KSR2, LCK, LCN2, LCP2, LDHC, LDHD, LEF1, LIG4, LIMS1, LINS1, LIPC, LMO2, LOX, LPP, LRBA, LRMDA, LRP1, LRRFIP2, LRRTM3, LZTFL1, MAGI1, MAN1A1, MARK3, MAST2, MDM4, MECOM, MED17, MEF2C, MEMO1, MET, MFSD6, MGAT2, MINK1, MITF, MMP7, MOGAT2, MOK, MORF4L1, MPP3, MSX2, MT1H, MT1X, MTA1, MTMR10, MYB, MYD88, MYDGF, MYH10, MYO5B, N4BP1, NCKAP1, NCOR1, NDEL1, NDRG1, NDUFB6, NELL2, NET1, NFYB, NGF, NLRC4, NLRP1, NLRP10, NLRP2, NLRP3, NLRP6, NLRP7, NMT1, NNMT, NOD1, NOD2, NRCAM, NRK, NRP2, NT5C3A, OAZ1, OSBP, OSTM1, PAFAH1B3, PAPPA, PAWR, PBX1, PCDH1, PCK2, PCNA, PCSK5, PCYT2, PDCD10, PDCD2, PDCD5, PDE4DIP, PDGFRL, PDHA1, PER1, PFN1, PGAP3, PHACTR2, PHF3, PHIP, PHLDA1, PITPNC1, PJVK, PLCG1, PLCL1, PLD6, PLPPR3, POFUT1, POLR2A, POLR2D, POLR2F, POMP, PON2, POU2AF1, PPA1, PPME1, PPOX, PPP1CC, PPP1R12C, PPP1R14A, PPP2CA, PPP2CB, PPP2R2B, PPP3CA, PPP3CB, PRDX4, PRELP, PRG2, PRKAB1, PRKAB2, PRKACA, PRKACB, PRKCZ, PRKD2, PRLR, PRMT1, PRPF38B, PRSS23, PSG1, PSG2, PTGER4, PTGFRN, PTH, PTPN14, PTPN18, PTPRCAP, PTPRK, PTPRN2, PUDP, PXDN, PYCARD, QPCT, RAB11B, RAB1B, RAB2A, RAB43, RAB6A, RAB7A, RAB9A, RABGGTB, RAP1GAP2, RARA, RBBP6, RBL1, RBM3, RBM5, RBM6, RBP4, RC3H1, RELB, RESF1, RHOB, RHOBTB3, RHOD, RIN2, RIPK2, RIT2, RNF168, RNF2, ROPN1L, RORA, RPL7A, RPS6KA3, RPS6KB1, RUFY1, RUFY3, RYBP, S1PR1, SAA1, SCAF11, SCD, SEC22A, SEC23A, SEM1, SEMA3B, SEMA4A, SEMA4D, SEMA7A, SERPINB2, SERPINB6, SERPINE2, SGCB, SGPL1, SH2D1A, SH3D19, SIAH1, SIRT5, SKAP1, SLAMF1, SLC11A1, SLC18A2, SLC1A3, SLC22A5, SLC25A46, SLC30A5, SLC31A2, SLC35B1, SLC35F5, SLC6A1, SLC6A12, SLC6A2, SLC6A5, SLC7A6OS, SLC9A6, SLCO2A1, SLTM, SMAD4, SNAPC3, SNX17, SNX8, SOCS4, SOCS5, SOCS6, SOD1, SOS1, SOX7, SOX9, SP140, SP3, SPIDR, SPTBN1, SSR3, ST6GALNAC2, ST8SIA4, STAMBP, STAT1, STAT3, STAT5B, STAT6, STAU2, STK39, SUOX, SVIL, SYK, SYNC, TAF10, TAF1C, TAL1, TBC1D4, TBCA, TCEA2, TCF4, TCF7L2, TEFM, TFDP2, TFPI2, TGFB3, THOC1, TIA1, TIE1, TIRAP, TLE1, TLR4, TLR6, TMBIM4, TMEM158, TMEM64, TNF, TNFRSF10B, TNFSF18, TNFSF4, TOPBP1, TOX, TP53, TP53I11, TP63, TPM1, TPR, TRAF6, TWF1, TXNRD2, UBE2N, UBR2, UBTD2, UGCG, USP1, USP12, USP9X, UTP3, VASP, VCAM1, VDAC3, VIM, WDR11, WNT5A, WWOX, XCL1, ZFP36L1, ZMAT3, ZNF331, ZNF507, ZNF518A, ZNF638
Column: 41598_2025_17288_MOESM1_ESM.xlsx-Table_S1_List_of_18_Programmed-Unnamed_17

Paper: PMC12391563 (part 3 of 3)
